Gene lists read by software from the paper's tables and supplementary files (Rummagene). Names were converted to human gene symbols, whatever the organism studied; row order is not kept.

Genes (37): ARHGAP45, ARHGAP27, ARHGAP44, SH3BP1, ARHGAP28, ARHGAP32, ARHGAP22, MYO9B, ARHGAP6, ARHGAP26, STARD8, DEPDC1B, ARHGAP15, ARHGAP36, ARHGAP21, ARHGAP10, ARHGAP11A, ARHGAP18, ARHGAP9, ARHGAP20, STARD13, ARHGAP17, ARHGAP4, ARAP3, ARAP1, ARHGAP8, ARHGAP30, ARHGAP42, SYDE1, RALBP1, OPHN1, ARHGAP12, ARHGAP25, ARHGAP19, ARHGAP29, DLC1, FAM13A
Column: v1.xml-Table_1-RhoGAP

Paper: PMC9081277
